Paper: PMC10879198
Gene lists read by software from the paper's tables and supplementary files (Rummagene). Names were converted to human gene symbols, whatever the organism studied; row order is not kept.

Column: 41598_2024_54154_MOESM1_ESM.pdf-0-Target
Genes (6): CCND1, MKNK1, MAPK3, ACTB, EIF4E, ALCAM
